Paper: PMC10362017
Source: Rummagene, which extracts columns of genes from supplementary tables. Genes are given as human symbols even where the study used another organism, and not in the table's order.

Column: 41420_2023_1552_MOESM2_ESM.docx-0-Gene_symbol
Caption: than 0.1-fold downregulated expression in the BAP1-KO human mesothelial cells (Fig. 1c and Table **S1**)  Table S1. Upregulated or downregulated genes in the BAP1-KO clones
Genes (94): ABCC6, ABTB3, ACSF2, ADAMTS10, ADAMTS5, ALDH1A2, AMIGO2, ANKEF1, AREG, ARSI, ASPHD1, ATL1, C19orf81, CA11, CACNG6, CAMK2D, CD200, CD40, CFI, CLDN11, CLEC11A, COXFA4L3, CYP2S1, DCN, DNAJC12, DOCK8, DRC11, DSC3, EPHX2, F11R, FAM149A, FAM169A, FAM221A, FBXO27, GASK1B, GCA, HMGA2, HMSD, HOXA2, HOXA3, HOXA4, HOXA5, HOXB9, HOXC9, IFNLR1, IFT27, IL6R, INAVA, ITGB3, JAK3, JPH4, KCNMA1, KCTD14, KIF5A, MAGEH1, MANSC1, MATN3, MFAP4, MGARP, MMP24, NFE2, NPTX1, OBSL1, PCLO, PDPN, PIANP, PRCP, PRKCZ, QPRT, RARRES1, RASIP1, RCN3, RNF182, RNF43, SEZ6L2, SFRP1, SH3BGRL2, SHROOM3, SKAP2, SLC18B1, SLC40A1, SLC4A3, SMPDL3B, SNAP25, STK33, STYK1, SULF2, TDRKH, TLR3, TMOD2, TRPV2, VANGL2, VCAM1, WDR86
